Gene lists read by software from the paper's tables and supplementary files (Rummagene). Names were converted to human gene symbols, whatever the organism studied; row order is not kept.

Genes (6): MT1A, STK39, MT1B, SLC39A14, ATF3, JUN
Column: mmc1.docx-0-Unnamed_0

Genes (1239): KCNS3, HHAT, ARHGAP42, SPATS2, PPARGC1B, TMEM165, ACOX2, ATRNL1, XPO1, PLXNC1, AKR1C4, ZNF385C, RHOXF1, RC3H1, NNMT, DYNLT1, TXNDC16, LDHB, CYB5D1, CASP10, LAMP1, USP21, PIK3R1, IQSEC2, CLASP2, RIPOR1, SARS2, EYA1, HAO2, TADA1, MAGEA9B, ARID5B, PRMT6, TMEM126B, ADGB, CD24, RNF213, GGT7, ZC3H6, PTPN22, MYLK2, PRKAG3, GIT2, IMPACT, CASK, ZSCAN20, CCDC121, MAP1LC3A, BAZ1B, ABHD17A, SPIN2A, CCL14, TCF24, IFNG, FAM3D, RECK, PHKA1, FMO2, ADNP2, NUP155, TK2, MYRIP, RBKS, LMAN2L, ITGAD, VSTM5, CDH1, AFG3L2, TMEM68, TNNT1, MINDY1, ZNF546, ZNF679, METTL16, BCL2L14, H2AP, CRIP3, TPI1, CRISP1, LCAT, NKAIN3, ZFP69, SPIN1, VPS72, PLEKHG2, CHAF1B, PPP4R4, SIX1, SACM1L, DLG1, LDHA, LECT2, OTOS, RNF150, NACA, ZBTB4, SH2D3A, MIEF1, C15orf40, VGF, POC1B, N4BP3, KLHL21, CTC1, DNAJB1, ADAMTSL4, BBOF1, C1orf141, SYT1, RFESD, EMC3, SOX2, NEXMIF, ALDH2, ZC3H12C, OLFM1, PLEKHA1, MAP1B, KCNQ5, TXLNG, RNF114, TNFRSF21, TST, MTHFD2, CYTH1, INAFM2, CD300E, FASTKD3, GPD1, WDR55, MYH15, JKAMP, RPS6KA1, PDCD7, MMP28, GFRA1, LPL, GNB4, RASSF4, KIF13B, PYCR1, HAUS1, DCLK1, FST, PRKAG1, B4GALT2, SRGN, SLITRK3, NLE1, PDXK, LRBA, TBC1D30, LGR4, PGK1, IREB2, SEPTIN6, THOC2, HOMEZ, CERS6, RAX, SMAD6, ZNF331, KDM5D, SH3RF2, PIGS, GNL1, EGFLAM, CREB3L1, TDRD15, GTF2H5, ALDH1L2, ZNF691, SPRY4, PXMP2, LIMA1, BTBD19, ARMCX5-GPRASP2, BLTP3B, HIPK2, PMEL, SLC9D1, MBTPS1, SNAP29, ARHGAP23, CLEC5A, ATR, KRTAP1-1, PLEKHH2, OR10C1, MYOG, ARFGAP2, ALMS1, NAGA, BEX4, MFSD2A, DPYSL3, ZBTB37, SLC7A6, ATP6V1C1, DSN1, FSAF1, IFNA8, ZDHHC5, ACE, RPSA2, FRZB, HNRNPCL3, SMIM20, ZRSR2, NGDN, GKN2, ZNG1A, ASB14, IGF2BP2, UNC45B, ICA1, WLS, SAAL1, IL17C, OSBPL8, CCT2, HMCN1, SULT1B1, TMOD1, CAPN6, HLA-DQB2, NRIP3, KCNN3, MPP7, B3GNT5, ARPC2, C1GALT1, FN1, ZC3HC1, ZNF287, PAIP2B, CC2D2B, GREB1L, MED28, NOP14, RHOU, GPT2, RRM1, CTBP2, TCP11X2, RNF208, ST3GAL6, UBE2J2, MPPED2, SCAF8, SLC16A7, EIF2S3, DCLRE1C, PCDH1, LEO1, GGNBP2, CHST8, ENOX1, ZNRF1, ACSM5, SLC43A1, RNASE9, ROM1, PUDP, DNMBP, SASS6, PIK3IP1, CCL18, MPRIP, CINP, RETREG1, TRIM69, IGF2R, SIDT1, MLLT3, NREP, CHCHD4, PATE2, TSPAN4, LCE3C, HTR7, G6PC1, FOXRED2, FAM228B, ABI3BP, SMARCB1, ARRB1, RGS11, PRKCH, MYBL1, AKR1B15, RIF1, KCNAB1, MAP3K19, CAST, ATPSCKMT, RAD52, DCK, RASA3, ST3GAL3, ZNF273, MEIOB, KRTAP23-1, ARHGAP44, NIPA1, TMEM225B, HECTD4, KRTAP9-9, ZNF517, SPOCK1, ADGRB1, TPRG1, MIMS2, RAP1GAP, PPID, NEURL3, ALG11, CXCL12, PEDS1, AKAP8, RND3, GNB2, SP140L, NFATC2IP, EFHB, HRH1, CHRAC1, SERPINA6, ELOVL7, TUBAL3, POLR2H, SPPL2A, GSDMC, ELOF1, KCNJ11, MTF1, BNIP3, DENND2B, ZNF559-ZNF177, HERC4, DCTN2, TMEM192, OXCT1, TOP2A, MGAT4A, GABRP, CUTC, CHI3L1, ATP2A3, MID1IP1, SLC25A24, GATAD2A, MARVELD2, BRD8, MANSC1, ALDH5A1, TMEM97, ECHDC2, DAAM2, NBAS, IFNA13, SLC16A1, RAC3, FAM222B, NHERF4, COXFA4L3, ZNF385D, EGLN3, RPS4Y2, PRAMEF25, B9D2, PLIN2, THRB, NEFM, RPL22L1, NEK6, FPR3, CRYGA, MIS18A, PRSS22, XIRP1, GTF2IRD1, SPSB3, HSFX2, EIF1AY, INPP5D, SIRT5, TEX261, UBALD2, TUBA3E, COL14A1, ZNF835, UNC13C, SGCD, MAOB, PRNP, BCAS3, GBP3, FPGT-TNNI3K, SFSWAP, CISD2, RNF185, USP49, PTGDS, REPS2, CFTR, CDAN1, ARHGEF18, RAB20, TMEM263, OR2K2, TBL1Y, CCDC80, SH3BP4, ZNG1B, RPS27L, MESP1, SLC25A47, ETS2, MLLT11, PELP1, NFX1, PHLDB2, GAGE2B, NPEPL1, AQP1, UBE2E2, USP6, TRIM64, LSM1, IFNE, ASNS, MED13, C18orf54, EGFL7, HVCN1, CNOT2, LTBP1, ID1, WDR97, MRPL14, SLC25A25, HYAL1, TIMM10, HNRNPCL4, MRPS17, ECRG4, FRK, NDFIP2, TMLHE, BAX, DNAJC1, VPS18, QSOX2, GRAMD1B, AASDHPPT, HLA-B, DEFB4B, CTH, PSTPIP2, DDX60L, OR6J1, SMAD3, BCL7A, INSR, USP46, PGAM5, CEP20, NRARP, HLA-DPB1, RBBP7, SQSTM1, PSMG4, TTLL11, TMEM123, FUNDC2, RERG, KHDRBS3, RNF170, UBA1, IKBKB, HTR2A, EVL, ZNF474, KRTAP10-2, MYCL, INPP5A, JADE2, ERCC6L, HNRNPF, COLQ, OARD1, HK2, HS3ST5, NOL8, SLC28A2, PAAF1, SPATA24, ENTPD4, C2CD2, ABCE1, WBP1L, HSPA4L, APIP, HSF1, KIF25, MIF4GD, MAPK12, SERGEF, FABP3, ACSM6, FABP2, KDM3A, KDM5C, KCTD13, SETDB2, LMO2, PLEKHG1, ERGIC2, TAX1BP3, GPHN, HSF2, AMPD2, TM2D2, HNRNPH3, RSL1D1, PDE5A, PLXDC2, ABHD4, TXK, EPHA7, SYNC, PSMC4, UST, ARHGAP6, C12orf75, ZHX2, SLC22A1, KRT31, MAD2L2, ROCK1, BHLHE40, LRG1, ACOT13, TRIM13, TAT, TRMT112, DRC5, COPA, PCDH12, TIMM21, DNA2, CHL1, KIF5C, PLCB4, PHLDB1, DBT, SYAP1, WDR13, CCHCR1, NMNAT1, APCDD1, SYTL4, HLA-DQA1, AAGAB, CEP295, SLF2, PRPF39, C19orf47, KREMEN1, ZDHHC2, STS, PASD1, NXNL2, APLP1, INTS11, MYL6B, EIF4G3, ANKMY2, TCF20, VAT1, VPS33A, LDB1, HMBS, ZNG1F, PITPNB, CYP1A1, NINL, RASSF2, DEDD2, CRCP, IL1B, SPRR1A, TICRR, SYCE2, SLC24A1, TSPAN5, STIP1, ABCG4, ZDBF2, ALPK2, MCUR1, DIPK2B, TMEM38A, LRIG1, SERPINE3, CLCN5, USP9Y, ZNF157, TRAPPC4, BIRC3, RPLP0, OSGIN2, S100A7A, COL24A1, CDC5L, USP9X, MAP3K5, FAT4, TMTC4, ZBBX, HIPK4, BAZ2B, PPP1R1A, EDN2, TNFSF12, CCDC25, EPS15L1, PRPF8, ATOH8, GADL1, GRB10, ZNF367, OAF, TMTC1, GLI3, TCAF1, POLR3B, ACSL6, SLC12A8, NHS, TRMT9B, IGLL1, TRADD, ST6GALNAC2, CDC42EP4, MYSM1, CHIC1, INTU, HTR3B, CD300LG, VPS11, IFT80, TMEM107, COL21A1, NOL10, LDAF1, XYLT1, SPANXN4, DEFB118, MARVELD1, SLC12A2, ARPP21, NRP2, ADAR, PKP2, CSNK1A1, KLHL29, CXCR5, F9, KLHL40, TMEM242, SLC1A3, AGAP2, FHIP1A, RASL10B, DNAAF2, FAM50B, SREBF1, HBP1, TBC1D2, DEPDC7, CCNH, KBTBD8, SRPK3, CD79A, TARS1, PAK6, EIF1AX, NDUFAF6, ADIPOR2, NAMPT, CCR5, KCNN2, C10orf105, KLC2, SCAP, COA8, ZNF510, NEK5, MYH7B, PPP1R8, ENO3, DDX3X, LONRF1, KLF10, NABP2, LILRB2, PTGER4, PDF, SLC40A1, MRM1, PATZ1, UBE2R2, LIX1L, CYP4A22, ESRRG, RDH13, PTPRM, OR4C6, NELFCD, SPG11, RCVRN, CISH, PLOD1, MMP19, FAIM2, RIT2, AURKA, BCOR, MTHFD1, CAMK1, CDHR5, CLEC2B, NRIP1, N4BP2L1, PRRX1, GNB3, TPP1, ACSL1, LRP4, DYNC1I1, KIAA0513, MAFB, PLEKHA2, LEMD3, IQCJ, THAP3, ZNF280D, NISCH, TASOR2, NLGN4Y, CYP27A1, OTX1, PARP3, MAPK6, VCF2, CCDC179, TSPAN1, POLI, ITIH5, HPSE, DCXR, ZNF382, ADAMTS9, OR10G7, SUGCT, ALDH4A1, HNRNPA1L2, NUP85, DPF3, RPGRIP1, CDH20, CASQ2, ADPRHL1, CD244, LFNG, MBTD1, GPR142, TMEM120A, RAB1A, ANOS1, RIPOR2, DDX4, OXR1, CTNNBL1, FBXL12, SART3, DCP1A, RREB1, NPNT, CCT4, CAPN8, PEDS1-UBE2V1, FOXP2, ASF1A, OR4C3, PALM2AKAP2, AKIRIN2, EIF2AK3, PLIN4, ITM2C, PPP4R3B, ASB15, LAMA2, DNAJC30, TMEM81, MBD5, NPIPB4, RPP38, MFSD8, SPAM1, GPAT3, CLEC4F, ASS1, GANC, UTY, G3BP2, ELAVL2, LTBP2, SPATA31A5, SLC38A3, FHIP2A, ELAC2, ECE2, AIMP2, TMEM72, ZDHHC14, ITGB6, TBX1, GOLGA8T, CRK, ZNF776, MT1HL1, MYOM1, HIVEP2, OPTN, WAC, NDRG4, TAFA4, BAG3, MRPL44, IFT43, ARHGEF10L, CCDC157, DDX3Y, AGL, ALDH1A1, RIN2, XRCC4, ZNF660, GHRL, ALPK3, S100A6, ZDHHC3, EIF3F, PTPN6, DNAJA1, ST6GALNAC1, AMN1, ORMDL1, SACK1G, S100A13, ZNF398, OLFML2B, OTUD6A, C8orf33, RYR3, TNS3, TMEM37, FRMD6, BRD7, TMEM223, GSDME, DTNA, STXBP5, CASZ1, AKIP1, SCPEP1, SEC22A, SHROOM4, LRRC7, CDCA3, TRUB2, BTRC, MRAP2, TIAL1, PPP2CA, EZHIP, WNT11, SHB, RPE65, TMEM237, HCFC1, FFAR2, PHKB, ARCN1, ZNF81, RNF157, LZTR1, UBAP1, CD36, ADAMTS16, LAMP2, SCN2B, CREG2, GLS2, VPS37B, ATP11A, ARRDC3, MAS1, PRCD, MLYCD, GSTA5, CACFD1, ERAP2, ADAM23, ZNF260, C10orf71, SCN9A, FAM9C, SRRD, WDR5B, UBE2D4, SFT2D1, ZNF823, FOXP4, TIE1, NUB1, CHST4, CYP2A7, LIMCH1, AMELX, NTN3, FCGR2A, SLFN5, CHID1, SSB, SFXN1, ABTB2, HACD3, DCDC2C, ACSM4, PTPRQ, FSIP2, PPP3R1, MFSD11, ZNF518B, IRF2BP2, AGPAT5, TGOLN2, SOST, SDC3, ZNG1E, PCNT, HSPH1, DDX42, SIL1, UNC13B, CDC37L1, HMGCS1, GSAP, KDM6A, PKIB, MOSPD1, FGF2, MTNR1B, LRRC52, TAF9B, SLC9A1, ZNF573, NCOA3, HSPA1L, SLC25A38, ADAMTS1, CFAP184, APBB3, CABLES2, AKAP11, ICAM2, PTGDR, RIIAD1, RASSF5, CTSA, ZNF862, FAM32A, SPX, MNAT1, SLC6A6, GOLGA8G, PLEKHO1, NANOS1, NETO1, SYDE2, CTSS, PLD6, LGALS12, TSPYL2, ZNF711, C1orf94, ZFY, MOXD1, SPATS2L, USP26, KCNJ16, EPB41L5, AQP12A, IRX6, RPS4Y1, DERL1, STRIP2, PNOC, ORC5, VKORC1L1, HCRT, LRRN2, LUM, H4C14, HDAC4, FMO1, ABCD4, FCF1, ABR, IL6, TTC5, ZNF99, MPZL3, RBFOX2, PABPC1L2A, CRYGC, OR52K2, SNAI2, ZNF557, QTMAN, CDK4, EPCIP, UTP14A, TLN2, ADGRA3, WDR70, FAM193B, MRPS10, ZNF684, ADA2, CTXN3, GKN1, CTSD, ARL13A, HTRA3, SP100, SDC4, DYRK1B, GTF3A, SLC35G6, FBXO11, CHI3L2, NBR1, ARID3B, KIAA0825, CCDC63, TMEFF1, YPEL1, CTDSP1, FOXP1, BBS10, MCM8, CXorf49B, ELP2, UBASH3B, PFKFB1, OR4M2, CHGB, MAP3K13, AOX1, TXNIP, ABCA3, ATP11C, ARHGAP15, IRX3, IVNS1ABP, FTMT, TRNT1, GARRE1, SOX15, COA4, LRRC69, HACE1, NOP9, GAS2L2, TCF3, HLA-DQA2, ATP2A2, GRK5, CA10, UBE2H, TPD52, EZR, SUGP1, SLC8A3, TNRC6B, ERAP1, TTC36, SLC6A18, DCTPP1, UXS1, SYTL2, CACNB1, RIBC2, SETBP1, SERPINB1, CIART, CTCFL, SMC4, ANKUB1, HGS, CUEDC1, GPHB5, MCL1, SLC7A8, AHSA1, TMEM131L, MBOAT1, GNG7, LBX1, MASP1, KIF3C, RHOA, CEACAM16, POLA1, NOBOX, BCKDHB, CLEC11A, IDI2, IFTAP, GUCA1C, SLC22A5, NYX, CD55, RNPC3, CAPG, VARS1, PACSIN3, ABCC6, CD38, DEFA6, BTG2, H2BC5, ZC2HC1A, CCNB2, HSPA1A, TMEM63B, NIPAL1, KCNK3, IGF1R, ZNF436, ZNF503, ZNF18, ZFP36, CIBAR1, CLRN2, RNFT1, FBXL20, OGFRL1, PALLD, STOX1, GPT, SCAF11, SH3RF1, RELL1, OR1D4, TMT1A, IDH3B, PADI2, H3-3B, LRMDA, FADS1, EPC1, NADK2, OR5AC2, HEG1, CLDN18, FBXO24, MYOZ2, ORC3, NUSAP1, SYNE2, PSME2, KYAT1, KDELR2, EHD1, TMEM209, ACSL3, CCDC83, MOK, CD99, SLC19A2, NAA10, ATAD2, HMOX1, SGCE, SANBR, RNF19A, NR2F1, TPM1, NRDE2, PDK4, TMEM80, CYP11B1, CAT, ZFX, AP3M2, IGFN1, POR, HSPB1, TMEM171, ZNF347, MOB3C, DDX23, ITPRIPL1, TNFRSF11B, LMAN1, CCDC69, ACAN, LZTS1, TMEM33, RCAN2, GALM, CABP1, TBR1, PRR27, SEMA3C, ALDH8A1, USP53, CLASP1, RPP40, ACTC1, NIBAN1, ACSS2, AHDC1
Column: mmc2.xlsx-Baseline-Gene_Symbol

Genes (120): FTH1, MYL11, GPD2, RPL27, TXNL1, RASA4B, MT-ND1, MYBPC2, LAP3, ENO3, CD36, C9, ACSL1, ANXA5, SNTB1, OPTN, PLIN4, NARS1, TMOD1, MYOZ3, C1R, MYH3, PPP3CA, TPI1, LDHA, ALDH4A1, UBE2G1, MYH7, LMNA, NPM1, RANBP1, DDX19A, PHKG1, CFI, FBP2, PPP2CB, MIMS1, MYBPH, CASQ2, HSD17B10, VIM, EML1, TUBA8, NIBAN1, SEC13, GPD1, LPCAT3, GNAS, GLRX5, SNCG, MYH6, BIN1, CKB, AARS1, C4A, PLIN2, ATP2A2, MRPS23, BCS1L, CLIC1, MYH4, ALDH1L1, PGK1, SMTNL2, CILP, NDUFS2, PRDX2, ADPRHL1, PDLIM1, EIF4B, PFKP, PKM, SRSF7, XPNPEP1, EIF1AX, MYOC, CAND1, HNRNPH1, GPI, LDHB, TXNDC12, NDUFS5, RPS7, TALDO1, EHBP1L1, COBL, ASS1, SBDS, PUDP, BCO2, MYL1, TNNT3, PALLD, FHOD1, MYL3, NDUFAF7, AK1, FTL, ECHS1, EEA1, TNNI1, PMP2, A2M, ERP44, CLPP, PHKA1, EFHD2, WARS1, TNNC1, S100A13, NT5C3A, PRMT5, DCXR, MYH1, BCAM, LMAN1, PSME1, STBD1, VBP1, ATP2A1
Column: mmc2.xlsx-Baseline-Protein_Name

Genes (783): H2AP, NDRG4, ITM2C, RNFT1, COLQ, RAD52, NIBAN1, ZNF679, BEX4, GPD1, ENOX1, CACNB1, OGFRL1, MLLT3, NBAS, CCDC63, FST, ACSL1, UST, FRK, MAP3K13, HLA-DQA2, NISCH, CCDC121, ANKMY2, GRAMD1B, MAPK12, GRK5, KDM5C, PRMT6, OR1D4, ATP11A, PRKAG1, WLS, USP21, CISH, PPP4R4, ADAMTS9, ZNF18, MTHFD1, S100A13, PHKA1, PTPRQ, FOXP2, KLHL21, COPA, RASSF4, ABHD4, DRC5, HTRA3, ACOX2, CCNB2, UBE2H, PDF, TIMM10, HACE1, SLC25A25, BBOF1, PSTPIP2, RYR3, ROM1, F9, IQSEC2, HGS, NUP85, FAT4, CD300E, MIEF1, B3GNT5, MYBL1, CAPN6, LAMA2, LIMA1, ASS1, PLEKHG1, EVL, RREB1, CXCL12, MTF1, ARHGAP6, SIDT1, CD79A, DEDD2, HTR7, ZNF835, BTBD19, PIK3R1, PADI2, SARS2, ATPSCKMT, ARCN1, TPD52, FAM193B, NRP2, SCAF8, ZDHHC14, SERPINA6, LZTS1, ZSCAN20, RAB20, ADGRA3, BCAS3, NNMT, LMAN2L, HDAC4, ARHGAP23, C1GALT1, PYCR1, GPHN, SLC43A1, RNF114, PCDH1, IVNS1ABP, RASA3, TPRG1, FAM9C, RIPOR2, CTSA, SLC25A24, HSF1, LPL, GNG7, IGF2R, GRB10, ADA2, OLFM1, ARHGEF10L, CD55, NLE1, HSPH1, JADE2, AOX1, ST3GAL3, TPP1, HECTD4, WDR70, ANOS1, CCDC25, HSF2, SLC8A3, VPS37B, SEMA3C, TXNIP, ARMCX5-GPRASP2, RNF213, SSB, DCDC2C, VGF, CNOT2, COL14A1, CASZ1, HLA-B, LRP4, PDXK, LRRC7, BIRC3, GPR142, LGR4, RBKS, PRKCH, ALDH1A1, FGF2, SHB, TMEM63B, PRCD, QTMAN, APCDD1, CLRN2, SREBF1, PLIN4, ZNF862, AMN1, EHD1, FSIP2, CTNNBL1, CUEDC1, ASB15, DYNLT1, NAA10, ZNF385D, RIIAD1, PLEKHO1, LMAN1, HMOX1, TBR1, TAT, RIBC2, CYB5D1, IDH3B, CCDC179, SYT1, USP49, LDHA, TST, TNFSF12, INPP5A, SP100, PACSIN3, ADNP2, CD244, KIF3C, NUSAP1, KLF10, B4GALT2, FUNDC2, PIGS, AHSA1, KDM5D, CHST4, CLASP1, TMEM123, TNRC6B, SETBP1, OXCT1, TMEM72, AKR1B15, ZNF273, NRIP1, MAGEA9B, RCAN2, KCNQ5, PAK6, EIF4G3, ZNRF1, RETREG1, BNIP3, KLHL40, HLA-DQA1, PALM2AKAP2, ZNF711, ARPC2, WDR13, ANKUB1, THOC2, LDHB, CFTR, FRMD6, PLEKHA1, ARRB1, FASTKD3, GGT7, DEPDC7, SLC6A18, PELP1, DCLK1, PRKAG3, CCNH, PGK1, NEURL3, PASD1, DDX42, ZNF280D, SPAM1, CYP1A1, CABP1, ATRNL1, TIE1, TNS3, ARPP21, SERGEF, CAT, PIK3IP1, EIF2AK3, FOXP4, ZDHHC2, TMEM68, ITIH5, NINL, PHLDB1, PATE2, SLC19A2, CTCFL, REPS2, SLC7A8, ELP2, ABI3BP, PAAF1, MMP28, FPR3, NEXMIF, TSPAN4, HMGCS1, TPM1, USP46, STIP1, LIMCH1, ZFP36, ADIPOR2, PEDS1-UBE2V1, CHCHD4, ATOH8, MYRIP, ZDBF2, HEG1, PCNT, EPS15L1, IGFN1, CEACAM16, PSMG4, SCPEP1, TAF9B, SEC22A, SDC4, GALM, PDE5A, SHROOM4, ASB14, FADS1, HIPK4, DTNA, SCAP, ADGRB1, XRCC4, RBBP7, DLG1, C10orf105, CSNK1A1, CHL1, SH3BP4, CIBAR1, ZNF287, CERS6, PATZ1, MOK, NABP2, CLDN18, NKAIN3, CD38, KDM6A, SUGCT, TRNT1, SYNE2, BCOR, FTMT, RNF157, SLC12A8, TMEM126B, IGF1R, GLS2, FHIP2A, SFSWAP, NOP9, NR2F1, TNNT1, ENTPD4, MPZL3, PLXNC1, CASK, SP140L, AQP1, RNF150, TSPYL2, TMEM33, AMPD2, TMEM80, GAGE2B, ALPK3, FBXL12, OARD1, MLYCD, EIF1AX, FAM3D, KCNK3, IGF2BP2, GTF3A, GPAT3, PAIP2B, SLC38A3, IFNE, ZNF81, SH3RF1, LECT2, MFSD8, CIART, B9D2, GABRP, CAST, ERCC6L, OXR1, ABCG4, SCN2B, MAPK6, ZNF503, SANBR, ZBTB4, ST6GALNAC2, KYAT1, CTXN3, COL21A1, GREB1L, LIX1L, CHI3L1, ACSS2, ARHGAP44, N4BP3, PLXDC2, LFNG, KIF25, KREMEN1, FBXO24, ACAN, NIPA1, OTOS, RGS11, PARP3, SLC22A5, ATP2A2, TAFA4, FABP3, CRISP1, FMO1, ZNF557, CTBP2, MYH7B, SRRD, SPANXN4, NEK6, MOSPD1, ELAVL2, PRPF39, BAZ1B, GNB3, EPC1, CYP27A1, ZFY, IFT80, PKIB, N4BP2L1, PTPN22, ARHGAP15, RCVRN, SAAL1, RASSF5, MYOM1, ADAMTS16, MNAT1, POU4F3, SMAD6, RBFOX2, ALDH4A1, KCNN2, ICA1, CHAF1B, DDX3Y, C15orf40, CDAN1, SPG11, CREG2, NPNT, ZFP69, RPS27L, QSOX2, MASP1, DCLRE1C, KCNN3, GKN2, GTF2IRD1, H2BC5, SLC9D1, TCF3, COXFA4L3, POLA1, NHS, XYLT1, MARVELD1, SLC1A3, FAIM2, MBD5, RAB1A, FCF1, CAPG, OSBPL8, VCF2, FPGT-TNNI3K, ACSM5, PHLDB2, KIAA0825, RNF170, LONRF1, ALMS1, CD300LG, SPATS2L, IDI2, CHIC1, MYLK2, RHOU, ERAP1, C19orf47, TTC5, KLC2, FAM222B, TNFRSF21, ARHGAP42, S100A6, SLC9A1, NFX1, GFRA1, SYAP1, RIPOR1, SPOCK1, SLC16A7, BCKDHB, PALLD, UBAP1, ARL13A, LGALS12, INSR, IRX3, NETO1, ESRRG, SETDB2, CD36, BRD8, RHOA, ZC3H12C, TRADD, FAM228B, CRK, SCAF11, GSAP, DAAM2, PTGER4, CFAP184, DDX23, TMLHE, MIF4GD, TAX1BP3, ZNF559-ZNF177, ARID5B, MAP1B, RPGRIP1, DDX4, CREB3L1, NMNAT1, PLEKHA2, USP9X, PMEL, KHDRBS3, NANOS1, ZRSR2, GATAD2A, MEIOB, CEP20, EIF2S3, MID1IP1, FOXRED2, NOL10, TMEFF1, EGFLAM, BTRC, GNL1, MCM8, ACE, AGL, TMEM263, ALPK2, DPYSL3, TXLNG, TBX1, DNA2, DNAJC1, CCDC157, HAO2, UXS1, DCTN2, YPEL1, HSFX2, TMEM192, GARRE1, PLD6, HSPA4L, SERPINE3, PLCB4, RELL1, STS, ITGAD, POR, TMEM131L, PLEKHH2, METTL16, APLP1, IL6, DIPK2B, PTPRM, DCTPP1, SMC4, AGPAT5, MAOB, RASL10B, RFESD, VPS18, KCNS3, ST3GAL6, EYA1, OAF, UBE2E2, WAC, NCOA3, SMAD3, LTBP1, ORC5, PRSS22, SQSTM1, TSPAN5, ZNF157, GBP3, THRB, MAP3K5, ZFX, RASSF2, SLC12A2, WBP1L, OTUD6A, TMOD1, TASOR2, GLI3, TPI1, ATP11C, ARRDC3, EPCIP, STRIP2, CDHR5, FOXP1, ALDH8A1, MRM1, PDCD7, KCNJ16, RSL1D1, HVCN1, HIPK2, TMTC1, HNRNPA1L2, CRCP, DPF3, RAP1GAP, SPIN2A, LMO2, AKR1C4, RIT2, MPP7, CTSD, ZNF776, MYCL, DYNC1I1, BAG3, TRMT9B, FHIP1A, INTS11, MBOAT1, SH2D3A, SLC6A6, SFT2D1, PFKFB1, SRPK3, CDCA3, SH3RF2, AIMP2, ASF1A, SEPTIN6, TBC1D2, ECRG4, CCT2, ABTB2, SYTL2, NREP, CYTH1, HBP1, KIF5C, PUDP, SOX15, HPSE, CEP295, RNF185, HIVEP2, CLASP2, PGAM5, SYDE2, ADPRHL1, PLOD1, C1orf141, NLGN4Y, ABCA3, LAMP2, CHI3L2, NOP14, NRDE2, AASDHPPT, HCFC1, ZNF385C, SLC24A1, MAP1LC3A, TBL1Y, ZNF518B, RIN2, VARS1, ADAMTSL4, ELAC2, HERC4, LRBA, SGCE, SLC40A1, RNF19A, AHDC1, PTGDR, DDX3X, HACD3, ZC2HC1A, PRPF8, KCNAB1, ABR, EPB41L5, G6PC1, AURKA, ZBTB37, HNRNPF, HSPA1L, MFSD2A, AKAP11, CA10, AGAP2, UBE2R2, MIMS2, SFXN1, NHERF4, KLHL29, TTLL11, MTNR1B, NYX, USP9Y, NTN3, KIAA0513, UTP14A, SYTL4, CHST8, CHRAC1, POC1B, ZNF474, XPO1, TSPAN1, SPATS2, STOX1, FBXL20, ABCC6, BAZ2B, POLI, HK2, ALG11, ZNF691, HMCN1, HYAL1, ZHX2, TCF24, POLR2H, OTX1, GNB4, EMC3, ECHDC2, ARFGAP2, COL24A1, ADIRF, FBXO11, ZNF436, IQCJ, UBA1, CAPN8, NELFCD, TRIM13, BCL7A, SPPL2A, PDK4, NGDN, MMP19, SLFN5, ALDH1L2, RPP38, CLCN5, UNC45B, WDR97, DNMBP, EZHIP, BRD7, CCL14, PITPNB
Column: mmc2.xlsx-Baseline-Gene_Symbol_1

Genes (80): EIF1AX, ANXA5, MYL1, CKB, FTL, S100A13, GPD2, SMTNL2, EFHD2, PDLIM1, CILP, DDX19A, GPD1, LDHB, NDUFS2, LPCAT3, ALDH1L1, ATP2A2, VIM, LAP3, PFKP, CLIC1, A2M, LMAN1, TMOD1, PPP2CB, MYOC, ERP44, PKM, BCS1L, BCO2, ATP2A1, COBL, NIBAN1, AK1, SBDS, GLRX5, VBP1, ALDH4A1, FTH1, FHOD1, PALLD, PHKG1, ADPRHL1, TUBA8, EIF4B, MYH1, FBP2, TPI1, GPI, PUDP, ACSL1, HNRNPH1, PHKA1, HSD17B10, RPS7, ASS1, LDHA, MYH7, PLIN4, TNNT3, NDUFS5, LMNA, NARS1, GNAS, TNNC1, C9, PRMT5, MYOZ3, NT5C3A, PGK1, SNTB1, CFI, EHBP1L1, TNNI1, ECHS1, WARS1, CD36, SRSF7, MYH3
Column: mmc2.xlsx-Baseline-Protein_Name_80

Genes (25): LDHB, S100A13, PLIN2, ASS1, PGK1, OPTN, EIF1AX, ATP2A2, GPD1, DCXR, PALLD, PLIN4, NIBAN1, ALDH4A1, LDHA, TPI1, PHKA1, CASQ2, ENO3, ADPRHL1, PUDP, CD36, LMAN1, ACSL1, TMOD1
Column: mmc2.xlsx-Baseline-Protein_Name_24_1

Genes (19): PUDP, ASS1, LMAN1, LDHB, PGK1, PLIN4, GPD1, EIF1AX, PHKA1, LDHA, TPI1, CD36, ALDH4A1, S100A13, ACSL1, ADPRHL1, PALLD, NIBAN1, ATP2A2
Column: mmc2.xlsx-Baseline-Protein_Name_19

Genes (189): RPS4Y2, MAP3K5, PARP3, TPRG1, DEPDC7, OR52K2, RNF185, LPL, DDX3X, LAMP2, PRKAG3, SYAP1, USP9X, PRRX1, LDHB, CD38, CYP27A1, SPATS2L, ACSS2, TPI1, IGF1R, NRIP1, MRPS10, BRD8, NDFIP2, LONRF1, CTXN3, LDHA, MED28, ZNF711, SCAP, ZNG1A, RCAN2, POLR3B, FRMD6, C12orf75, KDM5D, BAZ1B, OARD1, HECTD4, IRX3, SLC12A2, SLC43A1, PALM2AKAP2, N4BP2L1, NMNAT1, USP9Y, ARCN1, PNOC, UNC13B, NABP2, MYBL1, CDH20, UNC45B, ALDH1A1, ZRSR2, PALLD, AIMP2, FPR3, EIF1AY, ZFY, EIF1AX, GADL1, MAOB, ADAMTSL4, RRM1, AAGAB, UNC13C, INSR, PHKB, SPX, LRRC7, THAP3, CTH, DCTN2, HSPB1, FOXP2, SLC1A3, KDM5C, TXNDC16, TMTC1, UTY, TXLNG, ZNG1E, NUP85, ZNF280D, PFKFB1, ZNF518B, FTMT, USP6, PLXNC1, EPB41L5, ORC5, IMPACT, SLC38A3, ACSM5, UBE2H, CD99, ARPP21, LRP4, DDX3Y, SYNE2, MIMS2, MAPK6, C19orf47, SANBR, NLGN4Y, TCAF1, PGK1, MPPED2, FOXP1, MIF4GD, CDC5L, IDH3B, ADPRHL1, IQCJ, IREB2, PHKA1, STS, TNS3, CHIC1, IQSEC2, SRPK3, DCXR, DYNC1I1, GPD1, ATAD2, KHDRBS3, SRRD, TMEM72, QTMAN, POLA1, RBBP7, ZFX, SH3RF2, BLTP3B, TAF9B, ENO3, SETBP1, KDM3A, GIT2, NPNT, EYA1, DLG1, ALDH2, RYR3, DDX23, NCOA3, TMEM123, CCT4, GGT7, ABR, GRB10, USP46, COA8, AGL, STRIP2, TBL1Y, UBA1, SMIM20, TMEM38A, CERS6, HNRNPH3, ATRNL1, AURKA, EIF2S3, DNAAF2, IKBKB, TLN2, GTF3A, COL24A1, ZDBF2, CCDC69, PAIP2B, ZNF684, GGNBP2, RPS4Y1, CD24, CAT, KDM6A, NEXMIF, SLC16A7, HSPA1A, PUDP, RPP40, TMEM192, PSTPIP2, OTOS, AMN1
Column: mmc2.xlsx-Baseline_Trans_Validation-Gene_Symbol; mmc2.xlsx-Baseline_Trans_Validation-Gene_Symbol_1

Genes (393): GPC3, NSDHL, APOO, IQSEC2, HDAC8, KANTR, SPACA5, FUNDC2, HAUS7, RBM41, FMR1, PHKA2, NDUFA1, DGAT2L6, FAM3A, CCDC22, CFAP47, LAS1L, APCDD1L, GLRA2, RPL39, TMEM187, FLNA, RAB41, RPL36A-HNRNPH2, AMER1, XIAP, RP2, RADX, ENOX2, AFF2, GRIPAP1, TIMP1, CLCN4, PORCN, LDOC1, CUL4B, UTP14A, MOSPD2, UPF3B, SLITRK4, ARMCX4, IRS4, NKRF, ZMAT1, OGT, NRK, PBDC1, OTUD6A, CITED1, DACH2, FHL1, TMEM232, KLHL34, ATG4A, HIC1, TSC22D3, FAM9A, PIM2, H2BW1, CSDE1, COX7B, FAM156A, TAF1, RLIM, PDK3, POLA1, MID1IP1, SLC25A14, SAT1, GPR143, PRPS1, CHRDL1, USP16, TSR2, DDX53, MAGED1, TBC1D25, ARHGAP6, SLC25A43, CDKL5, DCAF8L2, PCSK1N, DKC1, SRPX, TIMM8A, KLF8, RTL8B, SMARCA1, MBTPS2, SEPTIN6, HNRNPH2, HDX, RRAGB, ZNF630, EFNB1, FAM50A, SLC25A53, BGN, ZNF75D, CXorf38, MAGEE1, ZNF182, SELENOO, RBMX2, MAGEB1, PIN4, RTL5, LAGE3, CCDC125, FTSJ1, ZNF275, HMGB3, RIBC1, CETN2, ARSB, PQBP1, MED14, REPS2, CD40LG, MCTS1, PIR, PABIR2, ATP7A, PPP1R3F, ZNF81, BEX5, RENBP, NHSL2, TMSB4X, ARHGAP36, UBE2A, IKBKG, MAGEH1, ARX, WDR44, SOX3, SLC35A2, BEX3, ZKSCAN4, MTCP1, MPP1, SNX12, ACOT9, RPL36A, PHKA1, CTPS2, MSL3, ZNF449, GPRASP2, RTL8C, CXorf58, HCCS, PIGA, TSPAN7, SMPX, FAM133A, TEX13A, EGFL6, HPRT1, EOLA2, USP11, SYN1, STK26, PAK3, SPIN4, MID2, ISOC2, G6PD, DNAAF6, AIFM1, WDR45, GPRASP1, MTMR8, PCYT1B, PDHA1, NRAS, NHS, RBBP7, MCCC1, CDK16, BTK, ZNF674, PSMD10, ARSF, FGF13, NR0B1, TAB3, IDH3G, ABCD1, HTATSF1, RPGR, ERCC6L, MOSPD1, PLD6, GNL3L, ZCCHC12, INTS6L, RPL10, RNF19A, C17orf107, ZCCHC13, ZNF280C, ACSL4, PLAAT1, SPIN2B, PLEKHH2, CCDC17, NAP1L3, MAP7D3, EDA, EIF4E, TCEANC, GLA, TMEM185A, GRIA3, ANKRD30B, ASZ1, PXDNL, SLC9A6, BEX4, PDZD11, SPMAP1, DGKK, NUDT10, AMMECR1, PLP2, ESX1, NLGN3, PPP1R2C, PAX8, SLC10A3, PFKFB1, PTCHD1, PHF6, ARHGEF9, HSD17B10, VCF2, CSTF2, PGK1, BCOR, FRMPD4, VBP1, TMLHE, TBC1D8B, CCNQ, ZDHHC9, SMC1A, CNKSR2, ZC4H2, RAP2C, GEMIN8, QTMAN, OCRL, NALF2, FANCB, CHIC1, CCDC160, ARMCX5-GPRASP2, UXT, IGSF1, AURKC, KLHL29, PNCK, TNXB, HCFC1, CHM, BEX2, MAGEB6, IL13RA1, SSR4, SYP, GPKOW, TCEAL8, MTMR1, SPRY3, ARMCX3, TSPYL2, HMGN5, NKAP, SH3BGRL, ARMCX5, SHROOM4, MTM1, RNF113A, UBQLN2, RAI2, CHRNE, DNASE1L1, ATP6AP2, RBM10, TEX11, UBA1, YIPF6, IDS, IL1RAPL2, CT83, FBXO47, BEX1, ATRX, ZMYM3, XKRX, DYNLT3, TFE3, CDX1, DIAPH2, OTUD5, DDX43, ZNF711, NKAPL, C1GALT1C1L, MID1, COL4A6, RPS6KA6, KIF4A, KLHL13, PRICKLE3, TRMT2B, BRCC3, APEX2, COL4A5, C1GALT1C1, ARHGEF6, PABIR3, NXT2, RAB9A, FAM120C, AR, CRYZ, STEEP1, NUP62CL, TENT5D, OPHN1, BCAP31, PRPS2, CLCN5, GPR101, DMD, UPRT, TCEAL3, KRABD4, CRISP2, NAA10, CHST7, SMS, MSN, TIMM17B, ARR3, CMC4, TYW3, GPRASP3, PAGE2B, IGBP1, LRCH2, FRMD4A, CD99L2, HUWE1, OLIG1, MBNL3, SCML1, DLG3, TSPAN6, TCEAL1, PGRMC1, DNAH6, CATSPERZ, MORF4L2, PRAF2, RBM3, NDUFB11, ZNF41, ARAF, RNF128, PRR23E, SRPK3, MAGT1, STARD8, RTL8A, USP51, FTHL17, GK, KCNK4, GDI1, MAGEB2, TREX2, TMEM255A, STAG2, GABRQ, CACNA1F, FAM199X, GAB3, DUSP21, DPPA5
Column: mmc2.xlsx-DMR_analysis-UCSC_RefGene_Name

Paper: PMC12268009 (part 1 of 3)
